Paper: PMC7722722
Source: Rummagene, which extracts columns of genes from supplementary tables. Genes are given as human symbols even where the study used another organism, and not in the table's order.

Column: 41467_2020_20019_MOESM5_ESM.xlsx-MarkerGenesByCluster_NKTcell_Se-Unnamed_0
Caption: one CD4 and CD8 double negative T cells cluster and three NK clusters (Fig. **2**)  Supplementary Data 2
Genes (175): ADGRG3, ADTRP, ANK3, AOAH, AREG, BACH2, BATF, BIRC3, C1orf21, CACYBP, CCL20, CCL3, CCL3L1, CCL4, CCL4L2, CCL5, CD28, CD40LG, CD7, CD8A, CD8B, CEBPD, CHN1, CISH, CORO1B, CPNE7, CSF1, CSF2, CST7, CTBP2, CTLA4, CTSL, CTSW, CX3CR1, CXCR6, CYSLTR1, DDX60L, DNAJA1, DNAJB1, DTHD1, DUSP1, DUT, EOMES, FABP5, FCER1G, FCGR3A, FGFBP2, FOS, FOSB, FOXP3, FRMD4B, FXYD2, FXYD7, GAS7, GIMAP1, GNLY, GZMA, GZMB, GZMH, GZMK, H1-4, H2AX, H2AZ1, H4C3, HAVCR2, HERC5, HMGB2, HMGN2, HOPX, HPGD, HSP90AA1, HSP90AB1, HSPA1A, HSPA1B, HSPA6, HSPE1, HSPH1, ICOS, IFI44, IFI44L, IFI6, IFIT1, IFIT3, IFITM3, IFNG, IGFBP3, IGFBP7, IL1R2, IL23R, IL2RA, IL2RB, IL7R, ISG15, ISG20, ITGA1, ITGA11, ITGAX, ITM2C, JUNB, KIR2DL3, KIR2DL4, KLRC1, KLRC2, KLRC3, KLRD1, KLRF1, LGALS1, LITAF, LMO4, LTB, MAF, MAF1, MATK, MT2A, MX1, MX2, NCAM1, NCF1, NKG7, NR3C1, PAFAH2, PASK, PCLAF, PCNA, PGAP1, PHLDA2, PIM2, PLAC8, PLEK, PLEKHA1, PRF1, PRSS23, PTGDR, PTPN13, RGS2, RSAD2, RTKN2, S100A4, SAMD3, SESN1, SESN3, SH2D1B, SLC25A5, SLC25A51, SOX4, SPOCK2, SPRY2, STAT1, STMN1, SYNE1, TBC1D4, TCF7, THRA, TIGIT, TMC4, TNFAIP3, TNFRSF18, TNFRSF1B, TNFRSF4, TRIM22, TSC22D3, TUBA1B, TUBB, TUBB4B, TXK, TYMS, TYROBP, UBE2C, UCP2, XCL1, XCL2, YBX3, ZBTB10, ZFP36L2, ZNF683

Column: 41467_2020_20019_MOESM5_ESM.xlsx-MarkerGenesByCluster_NKTcell_Se-gene
Caption: one CD4 and CD8 double negative T cells cluster and three NK clusters (Fig. **2**)  Supplementary Data 2
Genes (175): ADGRG3, ADTRP, ANK3, AOAH, AREG, BACH2, BATF, BIRC3, C1orf21, CACYBP, CCL20, CCL3, CCL3L1, CCL4, CCL4L2, CCL5, CD28, CD40LG, CD7, CD8A, CD8B, CEBPD, CHN1, CISH, CORO1B, CPNE7, CSF1, CSF2, CST7, CTBP2, CTLA4, CTSL, CTSW, CX3CR1, CXCR6, CYSLTR1, DDX60L, DNAJA1, DNAJB1, DTHD1, DUSP1, DUT, EOMES, FABP5, FCER1G, FCGR3A, FGFBP2, FOS, FOSB, FOXP3, FRMD4B, FTL, FXYD2, FXYD7, GAS7, GIMAP1, GNLY, GZMA, GZMB, GZMH, GZMK, H1-4, H2AX, H2AZ1, H4C3, HAVCR2, HERC5, HMGB2, HMGN2, HOPX, HPGD, HSP90AA1, HSP90AB1, HSPA1A, HSPA1B, HSPA6, HSPE1, HSPH1, ICOS, IFI44, IFI44L, IFI6, IFIT1, IFIT2, IFIT3, IFITM3, IFNG, IGFBP3, IGFBP7, IL1R2, IL23R, IL2RA, IL2RB, IL7R, ISG15, ISG20, ITGA1, ITGAX, ITM2C, JUNB, KIR2DL3, KIR2DL4, KLRC1, KLRC2, KLRC3, KLRD1, KLRF1, LGALS1, LITAF, LMO4, LTB, MAF, MATK, MT2A, MX1, MX2, NCAM1, NCF1, NKG7, NR3C1, PAFAH2, PASK, PCLAF, PCNA, PGAP1, PHLDA2, PIM2, PLAC8, PLEK, PLEKHA1, PRF1, PRSS23, PTGDR, PTPN13, RGS2, RSAD2, RTKN2, S100A4, SAMD3, SAT1, SESN1, SESN3, SH2D1B, SLC25A5, SOX4, SPOCK2, SPRY2, STAT1, STMN1, SYNE1, TBC1D4, TCF7, THRA, TIGIT, TMC4, TNFAIP3, TNFRSF18, TNFRSF1B, TNFRSF4, TRIM22, TSC22D3, TUBA1B, TUBB, TUBB4B, TXK, TYMS, TYROBP, UBE2C, UCP2, XCL1, XCL2, YBX3, ZBTB10, ZFP36L2, ZNF683

Column: 41467_2020_20019_MOESM8_ESM.xlsx-Sheet1-Monocyte_signature
Caption: clusters were identified, including nine clusters of monocytes/macrophages and five clusters of DCs (Fig. **5**)  Supplementary Data 5
Genes (20): AQP9, BCL2A1, CCR2, CD300E, CD36, CXCL8, FCN1, G0S2, IL1B, LILRA5, MARCO, NAMPT, NEXN, PPP1R15A, S100A12, S100A8, S100A9, THBS1, TIMP1, VCAN

Column: 41467_2020_20019_MOESM8_ESM.xlsx-Sheet1-M1_signature
Caption: clusters were identified, including nine clusters of monocytes/macrophages and five clusters of DCs (Fig. **5**)  Supplementary Data 5
Genes (17): CCL5, CCR7, CD40, CD80, CD86, CXCL10, CXCL11, CXCL9, FCGR1A, IL1A, IL1B, IL6, IRF1, IRF5, KYNU, NOS2, TNF

Column: 41467_2020_20019_MOESM8_ESM.xlsx-Sheet1-M2_siganture
Caption: clusters were identified, including nine clusters of monocytes/macrophages and five clusters of DCs (Fig. **5**)  Supplementary Data 5
Genes (40): ARG1, CCL13, CCL17, CCL18, CCL20, CCL22, CCL24, CCL4, CD163, CD200R1, CD274, CLEC7A, CSF1R, CTSA, CTSB, CTSD, EGF, FASLG, FCER2, FN1, IL10, IL1RN, IL4R, IRF4, LYVE1, MARCO, MMP14, MMP19, MMP9, MRC1, PDCD1LG2, TGFB1, TGFB2, TGFB3, TNFSF12, TNFSF8, VEGFA, VEGFB, VEGFC, VEGFD

Column: 41467_2020_20019_MOESM8_ESM.xlsx-Sheet1-MDSC_signature
Caption: clusters were identified, including nine clusters of monocytes/macrophages and five clusters of DCs (Fig. **5**)  Supplementary Data 5
Genes (23): CCR7, CD1A, CD1B, CD1C, CD207, CD209, CD4, CD40, CD80, CD83, CD86, CMKLR1, HLA-DOA, HLA-DOB, HLA-DRA, HLA-DRB1, HLA-DRB5, ITGA4, ITGAM, ITGAX, LY75, NRP1, PDCD1LG2

Column: 41467_2020_20019_MOESM8_ESM.xlsx-Sheet1-DC_migration
Caption: clusters were identified, including nine clusters of monocytes/macrophages and five clusters of DCs (Fig. **5**)  Supplementary Data 5
Genes (32): ADCY6, ADORA2A, ANKRD33B, ARHGAP28, BMP2K, CCSER2, CDKN2B, CLU, CNR2, DAP, EXTL1, FAH, GPR52, GYG1, GYG2, IL15, IL15RA, INSM1, ITGB8, NET1, PCGF5, PHF24, RABGAP1, RNF115, SAMSN1, SERINC5, SLC22A23, SLCO5A1, SOCS2, STAP2, TMEM123, ZC2HC1A

Column: 41467_2020_20019_MOESM8_ESM.xlsx-Sheet1-DC_tolorgenic
Caption: clusters were identified, including nine clusters of monocytes/macrophages and five clusters of DCs (Fig. **5**)  Supplementary Data 5
Genes (13): ANXA1, CCR7, CD274, ENTPD1, FTL, IDO1, IL10, IL27, IRF1, IRF2, SOCS2, STAB1, STAT3

Column: 41467_2020_20019_MOESM8_ESM.xlsx-Sheet1-Survival_signature
Caption: clusters were identified, including nine clusters of monocytes/macrophages and five clusters of DCs (Fig. **5**)  Supplementary Data 5
Genes (6): CD163, CD274, IDO1, IFNGR1, IFNGR2, IL10

Column: 41467_2020_20019_MOESM7_ESM.xlsx-MarkerGenesByCluster_Myloid_Seu-Unnamed_0
Caption: of DCs (Fig. 5a). The top differentially expressed genes are shown in Supplementary Data **4**  Supplementary Data 4
Genes (420): A2M, ABCC4, ACOD1, ACOT7, ACP5, ACSL1, ADAMDEC1, ADGRE2, ADGRG3, AIF1, ALDH2, ALOX5AP, ANXA2, APOBEC3A, APOC1, APOE, AQP3, AQP9, AREG, ARHGAP24, ARL4C, ATP13A3, BASP1, BCL2A1, BEX3, BHLHE40, BIRC3, BTG1, C12orf75, C1QA, C1QB, C1QC, C1orf162, C1orf54, C5AR1, CA2, CALCRL, CALHM6, CAPG, CCL20, CCL22, CCL3, CCL3L1, CCL4, CCL4L2, CCL5, CCR7, CD1A, CD1C, CD1E, CD2, CD300E, CD3D, CD3E, CD44, CD52, CD55, CD68, CD7, CD70, CD74, CD83, CD8A, CD9, CD93, CDC42EP3, CDH23, CDKN1A, CFD, CKB, CKS2, CLEC10A, CLEC4C, CLEC4E, CLEC9A, CLIC3, CLNK, CLU, COXFA4L3, CPNE3, CPVL, CREM, CRIP1, CRLF2, CSF1, CSF2RB, CSF3R, CST3, CST7, CSTA, CSTB, CTSB, CTSC, CTSD, CTSK, CTSL, CTSS, CXCL10, CXCL2, CXCL3, CXCL8, CXCR3, CXCR4, CYP1B1, DAB2, DDIT4, DNAAF1, DNAJB1, DNASE1L3, DUSP2, DUSP4, DUSP5, EBI3, ECE1, EDN1, EGLN3, EGR2, EHD1, EIF2AK3, ELOVL7, EPHX1, EREG, EZR, FABP5, FAM110B, FCER1A, FCGR1A, FCGR3A, FCN1, FGL2, FHL1, FN1, FOS, FOSB, FPR2, FSCN1, G0S2, GADD45A, GADD45B, GADD45G, GBP1, GCH1, GCHFR, GEM, GLA, GPAT3, GPNMB, GPR157, GPR183, GPR34, GPR65, GSN, GZMB, H1-10, H1-2, H2AC6, H2AZ1, H4C3, HERPUD1, HES4, HK3, HLA-DMA, HLA-DMB, HLA-DPA1, HLA-DPB1, HLA-DQA1, HLA-DQB1, HLA-DRA, HLA-DRB1, HLA-DRB5, HMOX1, HOPX, HPGD, HSPA1A, HSPA1B, HSPA8, HSPB1, ID2, ID3, IDO1, IER2, IER3, IFI44L, IFI6, IFIT1, IFIT2, IFIT3, IFITM1, IFITM2, IFITM3, IL1A, IL1B, IL1RN, IL2RA, IL32, IL3RA, IL4I1, IL6, IL7R, INHBA, INSIG1, IRF1, IRF4, IRF7, IRF8, ISG15, ISG20, ITGAM, ITM2C, JAML, JCHAIN, JUN, KLF4, KLF6, KLRB1, LAMP3, LDLR, LDLRAD4, LGALS1, LGALS2, LGMN, LILRA4, LILRA5, LILRB2, LILRB4, LMNA, LMNB1, LPAR6, LRP1, LST1, LTB, LY6E, LYST, LYZ, MAFB, MAFF, MAP1A, MAP3K8, MARCKS, MARCKSL1, MATK, MCEMP1, MGLL, MGST1, MMP19, MMP9, MPEG1, MRC1, MRPS6, MS4A6A, MS4A7, MT1E, MT1F, MT1X, MT2A, MTSS1, MX1, MX2, MYADM, NACC2, NAF1, NAMPT, NET1, NFKB1, NFKBIA, NFKBIZ, NINJ1, NLRP3, NMB, NR4A3, NRG1, OLR1, P2RY14, PAG1, PDE4B, PELI1, PFKFB3, PID1, PIM1, PKIB, PLA2G7, PLAAT3, PLAC8, PLAU, PLAUR, PLD4, PLIN2, PLTP, PMEPA1, PMP22, PNRC1, PPA1, PPIF, PPP1R14A, PPP1R14B, PPP1R15A, PRKD3, PRMT9, PSAP, PSME2, PTGDS, PTGER4, PTGS2, PTK2, PTPRCAP, PTX3, QPCT, RAB11FIP1, RAB3D, RAMP1, RANBP2, RAPGEF2, RASD1, RBKS, RBP7, REL, RGCC, RGS1, RGS11, RGS12, RGS13, RGS2, RGS3, RHEX, RHOB, RNASE1, RNF144B, RNF19B, RRP12, RSAD2, RYBP, S100A12, S100A4, S100A8, S100A9, S100B, S1PR1, SAMSN1, SAT1, SATB1, SCCPDH, SDC2, SELL, SEMA7A, SERPINA1, SERPINB9, SERPINE1, SERPINF1, SIDT1, SLAMF7, SLC11A1, SLC16A10, SLC20A1, SLC25A37, SLC2A3, SLC44A1, SLC44A2, SLC7A5, SMIM3, SMPD3, SOCS1, SOCS2, SOD2, SOX4, SQSTM1, SRSF7, STAB1, STMN1, STXBP2, SYNGR2, TACSTD2, TAMALIN, TBC1D4, TCF7L2, THAP2, THBD, THBS1, TIMP1, TMEM107, TMEM176A, TMEM176B, TNFAIP3, TNFRSF1B, TNFRSF4, TNFRSF9, TNFSF10, TNFSF14, TNIP3, TPM2, TPPP3, TRAF1, TREM1, TRIB1, TRPM2, TSC22D1, TSC22D3, TSPAN13, TSPYL2, TUBA1A, TUBA1B, TXN, TYMS, USP53, VAMP5, VCAN, VEGFA, VMO1, WARS1, WDR43, YPEL5, YWHAH, ZBTB20, ZC3HAV1, ZFAT, ZMAT3, ZNF10, ZNF101, ZNF331, ZNF577, ZNF697

Column: 41467_2020_20019_MOESM7_ESM.xlsx-MarkerGenesByCluster_Myloid_Seu-gene
Caption: of DCs (Fig. 5a). The top differentially expressed genes are shown in Supplementary Data **4**  Supplementary Data 4
Genes (413): A2M, ABCC4, ACOD1, ACOT7, ACP5, ACSL1, ADAMDEC1, ADGRE2, ADGRG3, AIF1, ALDH2, ALOX5AP, ANXA2, APOBEC3A, APOC1, APOE, AQP3, AQP9, AREG, ARHGAP24, ARL4C, ATP13A3, BASP1, BCL2A1, BEX3, BHLHE40, BIRC3, BTG1, C12orf75, C1QA, C1QB, C1QC, C1orf162, C1orf54, C5AR1, CA2, CALCRL, CALHM6, CAPG, CCL20, CCL22, CCL3, CCL3L1, CCL4, CCL4L2, CCL5, CCR7, CD1A, CD1C, CD1E, CD2, CD300E, CD3D, CD3E, CD44, CD52, CD55, CD68, CD7, CD70, CD74, CD83, CD8A, CD9, CD93, CDC42EP3, CDH23, CDKN1A, CFD, CKB, CKS2, CLEC10A, CLEC4C, CLEC4E, CLEC9A, CLIC3, CLNK, CLU, COXFA4L3, CPNE3, CPVL, CREM, CRIP1, CRLF2, CSF1, CSF2RB, CSF3R, CST3, CST7, CSTA, CSTB, CTSB, CTSC, CTSD, CTSK, CTSL, CTSS, CXCL10, CXCL2, CXCL3, CXCL8, CXCR3, CXCR4, CYP1B1, DAB2, DDIT4, DNAAF1, DNAJB1, DNASE1L3, DUSP2, DUSP4, DUSP5, EBI3, ECE1, EDN1, EGLN3, EGR2, EHD1, EIF2AK3, ELOVL7, EPHX1, EREG, EZR, FABP5, FAM110B, FCER1A, FCGR1A, FCGR3A, FCN1, FGL2, FHL1, FN1, FOS, FOSB, FPR2, FSCN1, G0S2, GADD45A, GADD45B, GADD45G, GBP1, GCH1, GCHFR, GEM, GLA, GPAT3, GPNMB, GPR157, GPR183, GPR34, GPR65, GSN, GZMB, H1-10, H1-2, H2AC6, H2AZ1, H4C3, HERPUD1, HES4, HK3, HLA-DMA, HLA-DMB, HLA-DPA1, HLA-DPB1, HLA-DQA1, HLA-DQB1, HLA-DRA, HLA-DRB1, HLA-DRB5, HMOX1, HOPX, HPGD, HSPA1A, HSPA1B, HSPA8, HSPB1, ID2, ID3, IDO1, IER2, IER3, IFI44L, IFI6, IFIT1, IFIT2, IFIT3, IFITM1, IFITM2, IFITM3, IL1A, IL1B, IL1RN, IL2RA, IL32, IL3RA, IL4I1, IL6, IL7R, INHBA, INSIG1, IRF1, IRF4, IRF7, IRF8, ISG15, ISG20, ITGAM, ITM2C, JAML, JCHAIN, JUN, KLF4, KLF6, KLRB1, LAMP3, LDLR, LDLRAD4, LGALS1, LGALS2, LGMN, LILRA4, LILRA5, LILRB2, LILRB4, LMNA, LMNB1, LPAR6, LST1, LTB, LY6E, LYST, LYZ, MAFB, MAFF, MAP1A, MAP3K8, MARCKS, MARCKSL1, MATK, MCEMP1, MGLL, MGST1, MMP19, MMP9, MPEG1, MRC1, MRPS6, MS4A6A, MS4A7, MT1E, MT1F, MT1X, MT2A, MTSS1, MX1, MX2, MYADM, NACC2, NAF1, NAMPT, NET1, NFKB1, NFKBIA, NFKBIZ, NINJ1, NLRP3, NMB, NR4A3, NRG1, OLR1, P2RY14, PAG1, PDE4B, PELI1, PFKFB3, PID1, PIM1, PKIB, PLA2G7, PLAAT3, PLAC8, PLAU, PLAUR, PLD4, PLIN2, PLTP, PMEPA1, PMP22, PNRC1, PPA1, PPIF, PPP1R14A, PPP1R14B, PPP1R15A, PRKD3, PRMT9, PSAP, PSME2, PTGDS, PTGER4, PTGS2, PTK2, PTPRCAP, PTX3, QPCT, RAB11FIP1, RAB3D, RAMP1, RANBP2, RAPGEF2, RASD1, RBKS, RBP7, REL, RGCC, RGS1, RGS13, RGS2, RGS3, RHEX, RHOB, RNASE1, RNF144B, RNF19B, RRP12, RSAD2, RYBP, S100A12, S100A4, S100A8, S100A9, S100B, S1PR1, SAMSN1, SAT1, SATB1, SDC2, SELL, SEMA7A, SERPINA1, SERPINB9, SERPINE1, SERPINF1, SIDT1, SLAMF7, SLC11A1, SLC16A10, SLC20A1, SLC25A37, SLC2A3, SLC44A1, SLC44A2, SLC7A5, SMIM3, SMPD3, SOCS1, SOCS2, SOD2, SOX4, SQSTM1, SRSF7, STAB1, STMN1, STXBP2, SYNGR2, TACSTD2, TAMALIN, TBC1D4, TCF7L2, THAP2, THBD, THBS1, TIMP1, TMEM107, TMEM176A, TMEM176B, TNFAIP3, TNFRSF1B, TNFRSF4, TNFRSF9, TNFSF10, TNFSF14, TNIP3, TPM2, TPPP3, TRAF1, TREM1, TRIB1, TSC22D1, TSC22D3, TSPAN13, TSPYL2, TUBA1A, TUBA1B, TXN, TYMS, USP53, VAMP5, VCAN, VEGFA, VMO1, WARS1, YPEL5, YWHAH, ZBTB20, ZC3HAV1, ZFAT, ZMAT3, ZNF10, ZNF331, ZNF577, ZNF697

Column: 41467_2020_20019_MOESM6_ESM.xlsx-Sheet1-Cytotoxic_signature
Caption: Treg cells, we used the public naïve, Treg, exhuastion, and cytotoxic signatures10 (Supplementary Data **3**)  Supplementary Data 3
Genes (36): ARL4C, BIN2, C1orf162, C1orf21, CCND3, CD300A, CST7, CTSW, CX3CR1, EFHD2, EMP3, FCGR3A, FCRL6, FGFBP2, FGR, GNLY, GZMA, GZMB, IFNG, KLRD1, KLRF1, KLRG1, KLRK1, NKG7, PLAC8, PLEK, PRF1, RIPOR2, S1PR1, S1PR5, SAMD3, SORL1, SPON2, STK38, TGFBR3, TYROBP

Column: 41467_2020_20019_MOESM6_ESM.xlsx-Sheet1-exhaustion_signature
Caption: Treg cells, we used the public naïve, Treg, exhuastion, and cytotoxic signatures10 (Supplementary Data **3**)  Supplementary Data 3
Genes (163): ACTB, ACTG1, AGFG1, AKAP5, ALDOA, ANKRD10, APLP2, ARF6, ARID4B, ARL6IP5, ARNT, ARPC2, ARPC5L, ATP5F1B, B2M, CADM1, CALM2, CAPRIN1, CBLB, CCL3, CCL4L1, CCL4L2, CCND2, CD2, CD200, CD27, CD7, CD74, CD8A, CD8B, COTL1, CSDE1, CSF1, CTLA4, CXCL13, CXCR6, DDX3X, DDX5, DGKH, DUSP2, DUSP4, EDEM1, EID1, ENTPD1, ESYT1, ETNK1, ETV1, EWSR1, FABP5, FAM3C, FASLG, FCMR, FCRL3, FYN, GALNT1, GBP2, GFOD1, GNAS, GOLPH3, GPR174, H3-3B, HAVCR2, HLA-A, HLA-DMA, HLA-DPA1, HLA-DQB1, HLA-DRB1, HNRNPC, HNRNPK, HSPA1A, HSPA1B, HSPB1, ID3, IDH2, IFI16, IFNG, IGFLR1, IL2RG, IRAG2, IRF8, IRF9, ITGAE, ITK, ITM2A, KIR2DL4, KLRK1, LAG3, LDHA, LIMS1, LITAF, LSP1, LUC7L3, LYST, MATR3, MYO7A, NAB1, NBL1, NCOA3, NCOR2, NFATC1, NSUN2, OGA, OSBPL3, PAG1, PAM, PAPOLA, PCED1B, PDCD1, PDE7B, PDIA6, PGGHG, PHLDA1, PRF1, PRKCH, PSMB9, PTMS, PTPN11, PTPN6, PTPN7, PTPRCAP, RAB27A, RAPGEF6, RASSF5, RDH10, RGS2, RGS4, RNF149, RNF19A, ROCK1, SDF4, SEMA4A, SIRPG, SLA, SNAP47, SNX9, SPDYE5, SPRY2, SRGN, SRSF1, SRSF4, STAT1, STAT3, SYT11, TAP1, TBC1D4, TBL1XR1, TIGIT, TMBIM6, TNFRSF1B, TNFRSF9, TNS3, TOX, TOX2, TPI1, TRAF5, TRIM22, UBB, UBC, UBE2F, VCAM1, WARS1, ZC3H12C, ZDHHC6

Column: 41467_2020_20019_MOESM6_ESM.xlsx-Sheet1-Treg_signautre
Caption: Treg cells, we used the public naïve, Treg, exhuastion, and cytotoxic signatures10 (Supplementary Data **3**)  Supplementary Data 3
Genes (24): CD3D, CD3E, CD3G, CD4, CD5, CTLA4, EBI3, ENTPD1, FOXP3, IL10, IL12A, IL2RA, ITGAE, IZUMO1R, LAG3, LGALS1, LRRC32, NT5E, SELL, STAT5A, STAT5B, TGFB1, TNFRSF18, TNFRSF4

Column: 41467_2020_20019_MOESM9_ESM.xlsx-Sheet1-S100A12
Caption: (M2), and myeloid-derived suppressor cells (MDSCs)18,33 (Supplementary Data 5), macrophage clusters were identified, namely Macro-C1-IL**6**  Supplementary Data 6
Genes (48): ACOD1, ACP5, AQP9, ATP2B1, BCL2A1, C1QA, CALR, CD55, CD63, CSF3R, CSTA, CSTB, CTSB, CTSC, CXCL8, EHD1, FCN1, FOLR3, GAS7, HLA-DPA1, HLA-DPB1, HLA-DQA1, HLA-DQB1, HLA-DRB1, HSP90AB1, HSPA8, IL1B, IRS2, KDM6B, MCTP2, NAMPT, NLRP3, PDE4B, PNPLA8, PSME2, PTGS2, PTX3, RILPL2, S100A8, S100A9, SAMSN1, SELL, SERPINB2, THBS1, TNFAIP6, TUBA1B, TUBB, VCAN
